Gene lists read by software from the paper's tables and supplementary files (Rummagene). Names were converted to human gene symbols, whatever the organism studied; row order is not kept.

Genes (972): EPB41L3, SLIT2, TMEM70, ATP1A1, TBC1D9, PLXNA4, CBLN4, CPNE4, PRKAG2, DDX1, ADARB1, YLPM1, TOMM70, KCNJ3, VPS26B, MET, RSPO2, KCNG3, SYNPO2, ARL15, IDS, THRB, CCT2, SERTM1, KCNK1, PLK2, CACNB4, FBXL2, COL5A2, PRICKLE1, KCNS1, PHF24, ESYT1, STK24, PPP1R11, FRMPD4, IFT46, WIPI2, HOOK1, AFF2, DDX25, NELL2, GNL1, CACNA2D2, NPY5R, NDRG3, SYNGR1, PRKCE, GET3, SMIM12, RAB37, FAM216A, RPGRIP1L, NDUFA8, C3orf80, B4GAT1, ITPR1, NSF, MARF1, TM2D3, IQSEC1, SOSTDC1, KATNAL1, UBE2T, CDH13, ATP5F1A, PISD, ENC1, OPN3, PLPPR5, SYNJ1, ZCCHC12, ANAPC7, ATL1, SLC10A5, C19orf12, SEMA4F, HDGFL3, SUSD1, DCAF6, SYBU, STXBP5L, HYLS1, CDS1, THYN1, TTC9, GABRG2, SH2D5, SMARCA2, SLC4A1AP, TOMM5, ARHGEF11, ATP5PO, ARHGAP44, PEX11B, TNFRSF21, GLIPR1, PLCH1, MRPL17, CITED2, TERF2IP, NREP, AMACR, SCN4B, TMOD1, TTC39A, VXN, PGAP4, SKAP2, MADD, RPAIN, CYRIA, RNF34, SNAP25, KCNJ9, SERAC1, TENM3, PSMD8, PPARGC1A, GAD1, DRP2, ABRACL, TCEAL7, ATP6V1E1, INPP5A, ATP2B2, INA, AAGAB, EIPR1, HNRNPUL2, TLN2, CACNB2, RGMB, WSCD2, NETO1, VMA22, BCAS2, PIP4P1, SYN2, UBE2E3, NRSN1, MANSC1, TPRG1L, MYT1L, TMEM163, TM9SF4, ZNF223, GGCT, REPS2, SAMD12, BRWD1, CELF2, EHD3, CHML, CD200, TBC1D30, KCNC1, TMEM196, LSM11, ANKRD46, TRHDE, TASP1, DYNC1I1, TYRP1, CNTN4, LNX1, STAT4, STAU2, NKIRAS1, RNF128, TTC1, ELAVL4, KCTD1, WASF1, PRPS2, RGS7BP, EIF1AD, POPDC3, EMC3, SH3BP5, ASAH2B, ST6GALNAC5, COXFA4, CAMK4, MSL3, TOMM22, PEG3, RAE1, SV2B, SDAD1, FSTL5, ATXN1, HLF, ERLEC1, FAXC, YARS1, CNST, GPR22, RPP40, ZNF365, PITPNB, SLC60A1, FARSB, SLC27A2, REEP1, TANC2, RNF41, MPP1, VSTM5, NWD2, TTBK2, STXBP1, B4GALNT1, STS, SLITRK4, ANKH, SMAP2, SLC29A1, LDB2, TBC1D7, SLC35B4, IPCEF1, BHLHE22, ATP6AP1, EID2, GALNTL6, SH3KBP1, SLC12A5, HMG20A, TIMCC, SAE1, UBE2QL1, DHCR24, AGBL4, ZWILCH, CADPS2, FGF14, NPTN, CNTNAP2, PLXNC1, GPR88, LYSMD1, DYNLL1, GABRA3, ISCU, RFTN1, CACNA1B, EIF4G3, RARB, PSMA1, TPM3, HERC1, GLS, KIFAP3, APLP2, ENTPD4, TUSC3, GPR176, SLC25A12, SEC16B, ORC5, PTH2R, YTHDF2, R3HDM1, CBLN2, TBR1, DNAJC27, RABGAP1L, UNC79, FHOD3, EFNB3, NFYC, RIMS1, SLITRK1, CD83, FAM13A, DRGX, PI4K2A, CFAP36, BLVRA, SCG5, ARHGAP32, NETO2, MCIDAS, RALYL, BEND6, SHANK2, MAGEE1, FOCAD, CSRNP3, NAPB, TPBG, ATG16L1, NOS2, KCNIP4, CALHM1, GPR61, TAFA1, XRCC6, PABPC1L2B, GUCY1B1, RGS6, ZBTB4, BRF2, NMNAT2, FAM110B, MAP2K1, UBE2V1, ARPP21, RAB11FIP5, SLC25A4, DPP10, NECAP1, GRAMD1B, TUFT1, PCSK2, CALM2, E2F3, TMEM35A, PPP3R1, RNF175, MPC2, BCAT1, PPP3CB, HMGCLL1, VDAC1, MDH1, CIT, MOCS2, RNF112, KCNAB1, CUL1, SCAMP5, VSNL1, MAPK10, CNR1, CDH8, ME3, SMIM43, UGCG, PIM2, CAMKK2, IFTAP, PARM1, PREP, EPB41L4B, ZDHHC23, DLG3, BTBD8, CHRNB2, TSPAN13, BEX4, ARMC8, LRRTM3, ZYG11B, PIAS2, NBEA, GRIA4, KHDRBS2, LRRC20, C1orf216, DLEU7, GABRA1, RET, DNM1L, DCLK1, KCNH5, JAZF1, RAB15, NIF3L1, MKX, TMEM169, NAP1L3, GPR12, NSG1, LRRTM4, JPH1, RIMKLA, ANO3, MCF2, BEX2, TSPAN5, CADPS, PDP1, DCTN2, GLRX5, PNMA2, STAMBPL1, PITHD1, CALM1, TIAM2, SLC2A13, GPD1L, SNCA, MICU1, MAGEF1, TOR1A, ELOVL4, NELL1, GNB1, SLC8A3, MRAP2, NCALD, EBNA1BP2, IDH3B, PTDSS1, EPHA4, LRRK1, KRT222, ERVK3-1, PCMT1, FIG4, PTPRR, SRSF12, ATP6V1C1, RGS7, CLCN6, AK5, UQCRH, NUDT11, ALAS1, SNX10, BABAM2, TMEM25, OSBPL10, NUDT4, GOT1, KLHL3, GRIK2, NEDD8, WDR7, PRRG3, SCG2, ARFIP2, IMMT, MRPS30, MYL12B, NRBP1, GPRASP1, PTPRT, ENTPD3, ZNF248, C17orf75, RTKN2, PFN2, SRPRA, MANEAL, SDR16C5, GRIA3, SMYD2, MOSMO, RBFOX2, ARHGEF9, ELAVL2, CHGB, PLPPR4, TSPYL1, ZC3H12B, KCTD8, APMAP, CHRM2, KHDRBS3, RTN3, RYR2, INPP5F, AFF3, SEC23A, INPP4A, PGBD5, SLC25A3, ROBO2, C11orf87, CACNA2D1, ILRUN, POMGNT2, GALNT11, ARCN1, GNAS, ABTB3, ATP6V1A, ATP5MC1, ATP6V1B2, SLC25A14, FMN1, UBLCP1, PTPRK, CNRIP1, EMC1, GLRB, SERPINI1, PAFAH1B2, SCN1A, NRBF2, SLC39A10, IFT57, KAT14, GNL3, LYPD5, CHMP1B, SNAP91, TAF4B, TSPYL5, CSMD1, LANCL2, PDE2A, HPRT1, ATP2B3, TMEM268, PLCL2, SLC9B2, PHAF1, ARHGAP20, LGALS8, IGSF3, RCAN2, CMAS, TMEM132D, ANKRD34C, CCNB1, FEN1, THRAP3, CDK20, DNAJC8, HINT1, DDX42, PUS7, HMCES, LIN7A, TOMM34, KALRN, LRRC8B, UBE2Q1, AGK, SEH1L, CLPTM1L, PDE1A, LNP1, HIVEP2, FLRT3, VPS33A, CACNA1E, KCNQ5, PRKAR2B, RASGRF1, RASL11B, COPS7A, FBXO34, UBXN10, SLC4A10, HSPA12A, ASPHD2, YWHAH, KPNA2, NDST3, NIPAL2, SEC61A2, FBXO9, RIMS3, SUGP2, CDC123, B4GALT6, CNTN5, NSG2, CHMP4B, RASGRP1, CENPS, CALN1, DRG1, CABLES2, EPHX4, SRP68, UNC80, CDR2, SRD5A1, OSTF1, TRAPPC6B, CDH9, ANXA6, LRPPRC, CLSTN2, TIPE3, PCSK1, PAK1, NEU1, ARHGEF3, ATP1B1, ZFYVE9, GABRA5, PGRMC1, KAZN, BTBD10, FAM20B, LRRC28, NAP1L5, TMX4, SLC9A6, KIAA1549L, ATP5MC3, MED8, PPP1R14C, NALCN, SOWAHB, CAMK2A, IGBP1, BZW2, MORN4, NDFIP1, DGKB, SLC25A32, CEP43, LYSMD2, GRM7, NRN1, THY1, HSDL1, SLC35F3, ECPAS, CRMP1, COPG1, GDAP1, ACVR1B, PTPN3, FAT3, ELP3, SUSD4, GRIA1, UNC5D, MLIP, VPS35, UBQLN2, UBE2E2, ABI2, PPP1R9A, SATB2, GRIP1, UBE2V2, TPGS2, ELOVL6, TRIM36, EIF2B3, GLS2, CBX7, APP, RTN1, HENMT1, AFG3L2, MTMR9, FAM234B, SUB1, MAGED1, SMIM18, NRIP3, QPCT, PPP2R2B, WASL, OGFOD1, EXOC6, PAX7, FBXO40, SLITRK5, TRIM9, ASH2L, TRANK1, CCNDBP1, RABIF, EPHA7, BMPER, MAPK9, PSPC1, PIP4K2C, LRATD1, OLA1, RASAL2, AMIGO1, OPCML, ATP6V1D, THOC7, UCHL1, ABCC1, GPR158, ZMAT2, OCIAD1, PNMA8A, EPB41L1, SPHKAP, ARMCX5, OPTN, MAP2K4, KIAA0753, TULP4, RIMBP2, CYP26B1, TDO2, MDH2, CSE1L, ST3GAL5, OBI1, AKT3, TMEM183A, RTCA, ELMOD1, NEXMIF, CIBAR1, GRM8, TCEAL1, HCN1, HCCS, CNKSR2, DLGAP2, DCBLD1, EPDR1, UBE2N, ZNF385B, CDCA5, VWC2L, MACROH2A1, CAP2, GREM2, RARS1, GRM5, DOK6, PTPRM, TATDN2, NUAK1, PFDN4, PSD3, NLK, YWHAG, MOAP1, PIK3R1, BAG5, ATRNL1, MYO5A, TRIM37, KCNS2, CEP15, CHST15, BAG4, AP4S1, EHBP1, SGSM1, SYT4, CACNA2D3, PABPC1L2A, ATXN7L3B, ASNS, KCND2, STMN1, TMEM132B, FABP3, LAMP5, DNAJC12, SLC17A6, GNG2, CCNA1, ERICH3, SUPT16H, RXFP1, REEP5, SHISAL1, XK, MLLT11, FHL2, TXNL1, RASGEF1A, POU6F1, ARL6, ARG2, TPI1, MAP2, BRINP1, APOO, NME1, DYNLT2B, TERF2, CDH10, KLHL29, CPEB1, IAH1, CLVS1, FAM3C, SHROOM2, PPIA, NKRF, CYP4X1, PLCXD3, RAB27B, PSMB7, LONRF2, ADAM23, DCAF4, SLITRK3, NRXN1, CCT8, KIF3C, UCHL5, NDUFB6, ACTN1, ERC2, CSRNP2, STYK1, TSPYL4, GPRASP2, AREL1, TESPA1, SH3GL2, PAM, STRIP2, PARP2, KCNC2, KIAA1217, SLBP, MORF4L2, ATP5MJ, PSMD12, KIAA0513, LANCL3, GSPT2, MAP6, GABRB3, SUSD5, RAB3C, CDK5R1, JOSD1, FAR2, LMO7, LMO4, SEZ6L, KLHL42, GMPR2, ACTN2, GLOD4, PSMA6, DOCK3, LARGE1, PLEKHA1, PHTF1, PCP4L1, COPS3, SPIDR, UQCC1, FAM135B, RIPPLY2, TMEFF2, BTRC, TMED3, CHAF1B, PTRH2, PIK3CB, RRAGA, NECAB1, KCNV1, PCDH8, MAD2L1BP, SYT13, RASGRF2, GPRASP3, CFAP20, GABARAPL1, EGR3, GATB, CA10, AMPH, EXTL2, SLC36A1, GNPNAT1, SSX2IP, POLE3, MB21D2, SCN2A, FAM131B, DIAPH1, ABCF2, CNTNAP1, EIF4A2, GSTO1, FRRS1L, RAB6B, TOMM20, NPTX1, EMC4, RGS4, AFTPH, COX7A2L, TOMM40L, NAA20, SPCS3, PREPL, EFTUD2, CMTR1, HDIP1, WDR82, FGF13, OLFM3, RAD1, TMEM127, MKRN1, FOXJ3, DACH2, DLGAP1, CIAPIN1, DIRAS2, FAM81A, MRPS27, MCTP1, C5orf22, SNU13, LMTK2, DSTN, VSTM2A, NDUFC2, GSTA4, FYRD1, EPHA5, HAPLN4, ANKRD42, PTPRN2, ATP6V1G2, RAB9B, RIT2, TCF20, COL12A1, HPCAL4, NEUROD6, HTR5A, AP3M2, CHN1, ATP2A2, ACTR3B, GRPEL1, SPTSSB, CERS6, TCEAL8, SPRYD7, YWHAZ, C2orf80, MTCL1, LRRC4, TAFA2, CISD1, SLC20A1, GOT2, FAM78B, SFXN1, CNIH3, BCAP29, MRFAP1L1, PPFIA2, SLIT1, GAS7, EEIG2, GABRB2, VDAC3, SORCS3, B4GALT5, NUDT10, GJD2, MAL2, INPP4B, EIF5A2, OCRL, CDK14, UCK2, PTPRO, NAP1L2, CALB1, RAP1GAP2, ZBTB24, SLC25A44, PITPNM3, NDRG4, RPL26L1
Column: Table_1.xlsx-turquoise-Unnamed_1
Caption: module-to-eigentrait (eigenvector of clinical metric) correlations for each of the four clinical NP traits. **Supplementary Spreadsheet S1**  Click here for additional data file

Genes (197): CWF19L2, KIN, WDR70, LUC7L3, AHI1, CHD9, CNTLN, RAD50, KMT2E, PARD3, RP9, RSBN1, PPP1R12A, CCDC148, CSPP1, DRC11, MFHAS1, KDM5A, RALBP1, TRDN, TBC1D8B, PHIP, RBM25, CHD1, SNRPB2, DNAJC1, ANKRD18B, KIAA1328, PCDH9, ANKRD36C, ZMAT1, CFAP54, RRP15, NEMF, THOC2, RO60, SREK1IP1, ATRX, MPHOSPH8, BAZ1A, RPA4, YAF2, DKC1, RBBP6, PDCD7, ANKHD1, MAP9, NUCKS1, AIMP1, NCKAP5, TRIM22, KRR1, HMGN5, NSRP1, PPIG, PHF14, POLR1F, PUS7L, EIF5, C4orf36, CHD6, LRRIQ1, MNS1, RSF1, NBEAL1, C14orf132, BBX, TASOR2, MINDY2, CCDC88A, NEXN, DDX18, SEC62, TRPS1, MTDH, PURA, MDGA2, REL, RWDD1, SON, RDX, LARP1B, CHD7, TNRC6B, ARID4B, SLC4A7, ZNF292, MYO6, FAM133A, MT-ND3, AFDN, ESF1, CCDC18, DDX46, ZCRB1, MAN1A2, RSBN1L, ANKRD26, NCOA7, ANKRD36, PUM3, METAP2, NFIA, TDG, SLF1, ZC3H13, ANKRD12, PCDHGA1, ANKRD49, BDP1, CHD2, ANKRD36B, NKAIN3, TTF1, PRRC2C, TGS1, ANP32B, LYAR, ZNF148, HMGXB4, NKAPL, EIF3J, RNPC3, GKAP1, BAZ2B, EBLN2, DEK, NRDE2, ANKRD17, ZNF236, ADAMTSL3, RAB11FIP2, NKTR, CFAP53, SLTM, PDS5B, ZC3H6, CCDC144A, HTR1F, NKAPD1, TRIM33, CCDC7, CCDC91, CCDC25, NSD3, EIF5B, USP42, NMT1, CIRSR, SMC4, RBMX2, CDKL3, DYNC1I2, SRGAP1, MYCBP2, UPF2, CFAP210, FAM133B, KIF27, NCOR1, CCDC34, CCDC174, AAK1, PHF20L1, KNOP1, AKAP9, PNISR, GOLGA4, WBP2NL, ARID4A, CEP290, FOXP1, LMBRD2, CCDC175, AK9, ROCK1, TCF4, DDX55, ERCC4, LARP7, OFD1, CCDC112, KIF20B, BRD10, NOP58, PBRM1, SREK1, TAF3, CCAR1, SRSF11, TTN, UPF3B, POLR1G, MAB21L3, NKAP, WBP4, NBPF20
Column: Table_1.xlsx-yellow-NCI
Caption: module-to-eigentrait (eigenvector of clinical metric) correlations for each of the four clinical NP traits. **Supplementary Spreadsheet S1**  Click here for additional data file

Genes (139): SRSF11, TTF1, RSF1, RWDD1, PHF20L1, KCNN3, ZCRB1, PARD3, SON, ANKRD17, HMGXB4, PPIG, PTCHD4, LRRIQ1, NKTR, SREK1IP1, NKAP, MYCBP2, AFDN, POU2F1, KDM5A, CCDC88A, NCOR1, PRRC2C, CSPP1, ANKRD18B, BAZ2B, CCDC91, CWF19L2, ZC3H13, DYNC1I2, ROCK1, HMGN5, AK9, GKAP1, MNS1, USP42, PKN1, SOX4, C14orf132, RRP15, TAF3, SMC4, RPA4, PDS5B, PDCD7, KRR1, MAB21L3, CCDC34, ANKRD36B, CCDC112, NBEAL1, RALBP1, ANKRD62, NRDE2, SLC4A7, NBPF20, PPP1R12A, KIF20B, UPF3B, PCDH9, ZNF236, SREK1, NSRP1, PTH1R, DRC11, YAF2, ZC3H6, LARP7, ZNF292, ADAMTSL3, NKAPL, ARID4A, CHD6, MYO6, NMT1, CCAR1, TASOR2, MAP3K11, MPHOSPH8, KNOP1, KIAA1328, MAN1A2, DYNC2I1, C4orf36, CCDC174, PNISR, CCDC144A, SFSWAP, UPF2, ANKRD36, RBBP6, MTDH, RSBN1L, CEP164, PPP1R14B, ESF1, PCDHGA1, TRIM33, AKAP9, NKAPD1, RBM25, NFIA, ANKRD26, MINDY2, RO60, LMBRD2, CCDC148, CCDC7, FAM133B, THOC2, CIRSR, CHD9, OLIG1, DNAJC1, NPIPB11, ARID4B, KMT2E, CFAP210, EBLN2, EIF5, SLC35G5, NKAIN3, AHI1, EEF1D, TNRC6B, PHIP, TBC1D8B, METAP2, SCRIB, BBX, CHD7, NEMF, RBMX2, DDX18, LUC7L3, REL, SEC62, ANKRD36C
Column: Table_1.xlsx-yellow-MCI
Caption: module-to-eigentrait (eigenvector of clinical metric) correlations for each of the four clinical NP traits. **Supplementary Spreadsheet S1**  Click here for additional data file

Genes (22): SREK1, KDM5A, ANKRD36C, NEMF, DYNC1I2, CSPP1, YAF2, MTDH, NMT1, UPF2, RO60, DNAJC1, SRSF11, LARP7, ANKRD36, DDX18, CHD9, BBX, BAZ2B, ANKRD17, ANKRD36B, LUC7L3
Column: Table_1.xlsx-yellow-AD
Caption: module-to-eigentrait (eigenvector of clinical metric) correlations for each of the four clinical NP traits. **Supplementary Spreadsheet S1**  Click here for additional data file

Genes (438): BCAS4, DLG3, RND1, TRAP1, TBCC, DNAJA3, CORO2B, GRIN2A, TUBA8, UBE2O, HTR6, RNF41, POMGNT2, NPM3, SHANK1, TRANK1, TACO1, CLIP3, HERC1, VIPR1, THY1, JAKMIP1, FAM163B, PRDM8, ATP6V0C, LRRTM1, CCDC184, LARP1, EXOC3, ADRA1B, PISD, ACOT7, GAS7, MAPK13, MRPS27, PAK6, HECW1, CALM3, PTPRN2, PPP1R7, SLC35D4, PRRC2B, SIRT3, SMPD3, TMEM38A, SLIT3, CCDC51, ARHGAP44, BEX1, MYH10, TCF20, PABPC1L2B, CYP26B1, ATP1A3, EIPR1, MOCS3, SLC6A17, ADARB1, MTA3, TOMM22, STOML2, EFNB3, KCNF1, OPRD1, RNF26, GGA3, GBF1, RAP1GAP2, GLT1D1, PGBD5, CCDC3, PPME1, NEDD8, AMER3, SULT4A1, KLC1, GNG3, SLC25A44, TRAPPC3, AVPI1, TMEM132D, ZBTB4, SNU13, FEN1, BRF2, ATP1A1, CRYM, TMEM151B, PHF24, NFYC, SERPINF1, VPS53, RASL11B, L1CAM, ALKBH5, ANXA6, CKAP4, FAM131B, PRKN, LINGO1, CNTNAP1, ATP2B2, EOLA1, ADPRHL1, SIRPA, FBXO41, MPPED1, MBD1, RAP1GAP, CABLES2, PDF, GRAMD1B, MRPL17, MRM3, GPI, FAM241B, LSM14B, POLR3K, TUBA1B, CDK20, HPCAL4, RBP4, SEMA7A, PHKG2, SH2D5, NRBP1, TIPE3, PRMT8, OAZ1, PPP1R11, UNC13A, FOXK2, GFOD2, TMEM121B, NPTX1, PIM2, DCTN3, NIT1, ST8SIA5, TUBB, NEU1, GABRA3, SUGP2, ATXN7L3B, USP43, AGBL4, POU6F1, GNAZ, TUBA4A, GABBR2, DHPS, NCALD, MDH2, ZBTB22, MFN2, RNF157, SCN2B, FAM78B, BEX2, TLN2, GLYR1, TMEM177, STRIP1, PIH1D1, NANS, SLC17A7, MTUS2, NDN, NNAT, SLC25A25, PDE2A, TSTD1, GABARAPL1, POLR3A, CPLX2, SGSM1, KDM4A, SP9, GRIPAP1, ARPC5L, STAR, SLC8A2, MGAT3, MAEA, UCHL1, RAB3A, AQP11, VWA7, RAB33A, TMEM127, CREG2, CACNG3, MRAP2, KCNJ9, ELAPOR1, C1orf115, BLCAP, NDEL1, SYT7, GLS2, TRNP1, UCK2, UBAP2L, UQCC4, CRMP1, SMAP2, PGAM1, CAMKK1, UBE2Z, OPRL1, N4BP3, NPTXR, PITPNM3, ATP6V1B2, EHD3, CMTR1, WIPI2, SV2A, SPTAN1, EIF1AD, CDCA5, CIAPIN1, PI4KA, TUBG2, PRKCG, CALHM1, CKMT1A, ESYT1, MADD, RAB6B, DCTN2, MRPL37, TMEM268, PNPLA5, B4GALNT1, CAMK1G, TCEAL6, SLC7A4, HYOU1, PCSK2, PANK4, GPN2, MCHR1, TAGLN3, NTMT1, CELSR2, ERP29, SYNGR1, CMIP, RAB15, C17orf107, CCDC136, CDKN2D, SLIT1, KCNJ12, TUBB2A, TMEM25, CHAF1B, CRTAC1, SEMA4F, ELMO1, SCN4B, BEX3, DNM1, PDCD2L, SLC12A5, CNIH3, KCNB2, CHRM4, TIGD3, SSRP1, TUBB3, RGS6, SMKR1, HTT, PSMC4, NGEF, IDH3B, BTBD9, BMERB1, ACTN2, YARS1, PEX26, NME1, TRIM35, HNRNPL, PCDH8, EPS15L1, ZFP64, ALAS1, IQSEC1, ENSA, ADCY5, UBE2QL1, RHEBL1, FBXO10, ARHGEF11, INPP5A, TOMM40L, TTC7B, CCK, PTGES3L-AARSD1, MAP2K5, CX3CL1, FSTL4, SRC, CHRNB2, BSN, PRKCZ, GAP43, PCDHGC5, DPP6, PIP5K1C, RNF220, APBA2, SYN2, MEGF8, AACS, CCT7, JPT1, NDUFC2, SLC32A1, CCKBR, STIM1, ARFIP2, WSCD2, SPTBN2, KTI12, IMP3, CITED2, CAPN5, NSG2, PPFIA4, BCL7A, RAB11FIP5, GATB, CACNA1B, LRPAP1, SVOP, HMGA1, KIAA0513, SLC29A1, TRIM3, RIMS3, EFTUD2, DTD1, CAMKK2, ABLIM2, MANEAL, LYRM4, ATP2B3, ATG16L1, STPG1, AP1S1, TPI1, BASP1, ARF3, GET3, PHAF1, DEPDC5, ATP8A2, LASP1NB, ACTR1A, ILRUN, AHNAK2, THOC5, TUFT1, SMIM12, DLGAP4, NRIP3, ADCY1, GEMIN4, PSMD8, B4GAT1, RASGEF1A, BICDL1, DDOST, MSRA, PSMB5, CHGA, CHMP7, CCAR2, VPS26B, BRD3OS, OLFM1, RBFOX2, PPP2R5D, LDB1, CRACDL, TPRG1L, SLC1A6, FAM219A, HAPLN4, RNFT2, ACTN1, RPP25, GFRA2, IRGQ, DGAT2, COPS7A, RAB35, TMEM63C, NFE2L1, PPIH, TOMM34, ME3, SYNDIG1, PSMD2, PPL, TSFM, PI4K2A, ZNF622, LRRC20, NIPSNAP1, PTPN5, OGDHL, VPS39, MAP1A, RTN4RL1, CAMK2A, TIAM2, FAM50B, CEP250, MAP3K9, TUBG1, SNRPN, PKNOX2, NT5DC3, CHST2, MNMIP1, ZNF324B, YPEL4, GNB5, SAE1, RPH3A, WNT10B, CNNM2, APMAP
Column: Table_1.xlsx-brown-NCI
Caption: module-to-eigentrait (eigenvector of clinical metric) correlations for each of the four clinical NP traits. **Supplementary Spreadsheet S1**  Click here for additional data file

Genes (494): ATP6V1B2, DACH2, HDIP1, TMEM268, PCSK1, BABAM2, GSPT2, TTC1, SUSD1, IMMT, TIMCC, PRKCE, ZNF223, FARSB, THRAP3, SPHKAP, PABPC1L2A, DCBLD1, EPHA5, SLC2A13, RASAL2, ATXN7L3B, NOS2, SCG2, NIF3L1, PPP1R14C, TDO2, KIAA1549L, GNL3, R3HDM1, RGS7, ATP6V1C1, PTPRO, PDP1, MSL3, RARB, ATP2A2, PLEKHA1, NRN1, HINT1, BEX4, EIF5A2, TOR1A, CAP2, CDK20, TM9SF4, RIMKLA, PTPRM, VSTM5, OGFOD1, SCG5, TSPAN5, DYNLT2B, SUSD4, PHF24, UBE2V1, LRATD1, PSPC1, SYNJ1, TASP1, YWHAH, CYP4X1, SLITRK5, BAG5, KPNA2, ARMC8, ASAH2B, LNX1, NDUFA8, ATP1B1, SHROOM2, GNPNAT1, GAD1, PTH2R, ATP6V1D, PPARGC1A, TRAPPC6B, GLRX5, MYO5A, POPDC3, LAMP5, ACTN2, UCHL1, VDAC3, TERF2, RAB37, CELF2, GUCY1B1, KCNQ5, PLPPR4, GPR88, CALB1, HMG20A, NREP, RASGRF1, GET3, CEP15, LGALS8, SRPRA, RSPO2, NALCN, YLPM1, REPS2, DCAF4, APOO, SYBU, JOSD1, RASGEF1A, TSPYL4, TPRG1L, RAE1, LRRTM3, DRG1, COPS7A, GABRB2, POLE3, LRRC28, UBE2Q1, PTPRT, GLOD4, RCAN2, GABARAPL1, BCAP29, GALNTL6, PDE2A, RASGRP1, B4GAT1, KCNIP4, ANO3, HLF, TATDN2, STYK1, NWD2, PLXNC1, MRPS30, GNB1, FAM131B, BLVRA, CLVS1, PARM1, RABIF, MAPK9, DGKB, CA10, SAE1, PRKAG2, CMAS, ELAVL2, TUFT1, PIP4P1, HSPA12A, WSCD2, CAMKK2, FAM135B, SRD5A1, RAD1, UBE2V2, CEP43, NDUFC2, NLK, SOSTDC1, DOK6, SLC9B2, FAM216A, DCLK1, CLPTM1L, PLK2, AK5, ERLEC1, KLHL42, ENC1, DOCK3, ABCC1, FHL2, FAM78B, MANEAL, UNC80, CSE1L, ZBTB24, UGCG, CADPS2, ERICH3, ARHGEF3, GRM8, EPB41L3, DYNLL1, TPI1, EIF4G3, OCRL, DNAJC8, SLC4A10, STAT4, ZNF365, PITHD1, KCNH5, GPR61, PLPPR5, PLXNA4, TMEM169, MAP2, RAB3C, MRPS27, DHCR24, ADAM23, LANCL2, CIBAR1, RASL11B, LRRC8B, TTC39A, ASH2L, ANKH, HERC1, TBC1D30, AFTPH, TIPE3, TMED3, SERPINI1, SERAC1, SMIM43, ZDHHC23, AMIGO1, PPFIA2, ASNS, PRPS2, CHAF1B, DDX42, NSG2, CSMD1, EMC4, MKRN1, SLC12A5, FAM110B, PSMB7, STXBP5L, MAGEE1, SLC20A1, BRWD1, PTPRN2, MYT1L, FAT3, CPNE4, HNRNPUL2, ARCN1, XRCC6, PNMA8A, NUDT4, RXFP1, B4GALNT1, UBQLN2, TUSC3, PNMA2, MED8, CHGB, FAM20B, STMN1, GRIP1, SLC25A12, GPRASP1, CHMP4B, SH3GL2, NAP1L2, MANSC1, SMARCA2, SUB1, ATP5MJ, TPGS2, LSM11, FRRS1L, NEXMIF, ENTPD4, VPS33A, HDGFL3, FLRT3, SLC9A6, FOXJ3, DDX25, GREM2, RNF112, MORF4L2, SSX2IP, TMEM70, SNAP25, SUSD5, WIPI2, CDH8, NBEA, TBC1D7, TRIM36, C3orf80, SEC61A2, SATB2, ESYT1, MAPK10, CIAPIN1, ATP6V1E1, NEDD8, GRAMD1B, ILRUN, TERF2IP, PREPL, ZCCHC12, EXOC6, NRIP3, SLC60A1, DRGX, GATB, MDH1, PAX7, CACNB2, C5orf22, HMGCLL1, PTRH2, TXNL1, KCTD1, TANC2, SRP68, OLFM3, EGR3, FBXO40, MRFAP1L1, ZWILCH, EFTUD2, ACVR1B, BTBD10, TM2D3, GRIA1, TTBK2, RNF175, CACNA2D1, TRANK1, DDX1, KCNV1, UQCRH, PTPN3, SLC25A32, CACNB4, HCN1, REEP5, SMIM12, FBXO9, SLC25A4, TOMM40L, FAM234B, KCNK1, ARL6, GSTA4, MOCS2, MLIP, SLC35F3, IGSF3, KHDRBS3, ATP6V1A, ABCF2, TSPAN13, RALYL, TAFA1, ST3GAL5, SLIT1, MAD2L1BP, TLN2, RPGRIP1L, SPTSSB, LNP1, KLHL29, LMO7, CERS6, SLC8A3, PRKAR2B, CRMP1, SLC39A10, EIF1AD, NEUROD6, CDS1, IFT46, NME1, TBR1, GLRB, FABP3, GPRASP3, IQSEC1, EEIG2, EIF2B3, LRRTM4, LONRF2, CISD1, HCCS, VPS26B, KALRN, SLC25A3, CUL1, CFAP20, MORN4, CNIH3, MDH2, NPTN, CDR2, CLSTN2, MPC2, CNTNAP1, IFTAP, PGAP4, SLC36A1, APMAP, B4GALT6, EPHA4, SLC35B4, STS, CACNA2D3, HOOK1, SNAP91, KCNS1, PTPRR, RGS6, ENTPD3, TPBG, RAB6B, TRHDE, B4GALT5, UNC5D, INA, SHANK2, NDST3, BMPER, WDR82, ERVK3-1, FRMPD4, SLITRK3, DYNC1I1, EFNB3, FAR2, COPS3, C1orf216, COPG1, KCNJ3, EPB41L1, NMNAT2, ATP5PO, TMEFF2, CSRNP2, AFG3L2, SMIM18, BRF2, MAP2K4, CD200, VSTM2A, CDK5R1, BEX2, TBC1D9, STAMBPL1, PEX11B, PI4K2A, XK, SH3BP5, DNAJC27, THOC7, MADD, KCNC2, EMC1, NUDT10, VPS35, UBE2N, SAMD12, SLC25A44, GABRG2, GOT1, ITPR1, CHRNB2, CALM2, TMEM35A, LDB2, AGK, SLC4A1AP, GRIK2, PIP4K2C, PSMD8, DCTN2, PPP1R11, FEN1, STRIP2, PDE1A, GNL1, INPP4A, ASPHD2, SOWAHB, PABPC1L2B, ATRNL1, MOSMO, POU6F1, ARPP21, DIRAS2, PREP, FAM81A, CLCN6, ANAPC7
Column: Table_1.xlsx-brown-MCI
Caption: module-to-eigentrait (eigenvector of clinical metric) correlations for each of the four clinical NP traits. **Supplementary Spreadsheet S1**  Click here for additional data file

Genes (189): NRBP1, TBC1D7, FHOD3, CBLN2, MAP6, XRCC6, RBFOX1, CHP1, BEX2, ADCY1, NEDD8, PTPN3, DLEU7, PCP4L1, UCK2, TMEM132D, FGF12, FAM131B, CRMP1, PGBD5, UNC5D, RET, CACNA1B, FABP3, GJD2, YARS1, SCG2, BRF2, ANXA6, CITED2, STYK1, TOMM40L, PHF24, PPP1R11, SAE1, RASGEF1A, EIF4H, TTC7B, CLCN6, RASL11B, UBE2QL1, RAB11FIP5, NRSN1, EPB41L1, CDH13, CAMKK2, NSG1, CNIH3, CKMT1A, PABPC1L2B, PHAF1, KLHL29, GATB, SULT4A1, PEX11B, WSCD2, UQCRH, TOMM22, POLR3K, INPP5A, CACNA1E, HMCES, MANEAL, TPRG1L, PKNOX2, VPS26B, IGSF3, EBNA1BP2, TMEM121B, ATP5PD, MICU1, COPS7A, RASGRF2, ARHGAP44, KCNS2, SGSM1, SYN2, HERC1, GRAMD1B, NRIP3, COPG1, ATG16L1, BLCAP, RBFOX2, CALHM1, CDK20, NSG2, KALRN, KCNJ3, SUGP2, MRPL37, ATP5MC3, NGRN, MLIP, LRRK1, PPP1R14C, CHRNB2, DCTN2, PSPC1, TRNP1, PTPRN2, SERTM1, IQSEC1, ACTN2, KCNS1, TMOD1, TPI1, TMEM127, UCHL1, KLC1, ARHGEF11, SLC25A4, NME1, SLC4A1AP, EIPR1, DLGAP2, APMAP, MDH2, RASGRF1, AGBL4, HABP4, NELL1, SNU13, TMEM268, SUSD4, ABCF2, CYP26B1, UBE2E2, AFG3L2, RGS6, PAX7, LRRTM4, STAR, MRAP2, LRRC4, NRN1, ELAVL4, JPT1, MAP3K9, PPP1R7, STXBP1, CISD1, CDH8, NEU1, RPH3A, FHL2, TUBB, SMAP2, PCSK2, SLC12A5, MTCL1, GAS7, TESPA1, NIPSNAP1, KIF3C, TPM3, SLC25A44, STMN2, TUFT1, TMEM163, B4GALNT1, TPBG, C1orf216, TERF2IP, NPTX1, PPIA, PABPC1L2A, TLN2, EHD3, LRATD1, ZCCHC12, ATP2B3, CNTNAP1, KIAA0513, ATP1A1, CHGB, DRP2, DHCR24, PSMB7, EFNB3, RNF41, SLITRK5, MAGEF1, ELMO1, B4GAT1, GNG3, GLS2, SRPRA, NDUFC2
Column: Table_1.xlsx-brown-AD
Caption: module-to-eigentrait (eigenvector of clinical metric) correlations for each of the four clinical NP traits. **Supplementary Spreadsheet S1**  Click here for additional data file

Genes (677): ADRA1B, PRRT2, CLSTN3, SYT7, ISLR2, OSBP2, SLC2A6, FOXK2, ATP5IF1, GGT7, MAP2K5, KCNB1, FAM131A, GNAL, CUL7, SPRYD3, DHPS, SMPD3, FBXO41, ARHGDIG, L1CAM, MECR, ERCC1, RMND5B, TSR2, ARF1, FBXO31, PTPRN, TIGD3, PPP2R5D, CDK5, ULK1, RAD23A, EIF3K, RNPS1, ACTR1B, TCERG1L, MTCH1, RITA1, STRIP1, ZNF335, ALKBH5, OTUD5, CRHR1, ABR, PPME1, CALM3, NTNG1, UNC13A, HECW1, IL36R, DPP6, RANBP1, POLR2E, SNX17, PCDHGC4, UBE3A, SPTB, AP1S1, TLE5, BEX3, SLC7A4, KCNF1, PSMC4, RHOF, SIDT1, GNB5, ECM1, ELMO1, DYNC1H1, RUSC2, PCDH7, PDE1B, EFNA5, PSMD3, CHGA, IGLON5, OPRD1, C17orf107, KLC1, GARIN5A, TMEM9, KCNK3, SIPA1L1, KDM8, ENTPD6, MAST2, PLXNA1, FAIM2, ARL4D, TTC7B, TAGLN3, TBCC, FARSA, NPPC, LINGO1, CKMT1A, ADAM11, MYL6B, FBXO44, FAM219A, PPP5C, MDP1, GABRD, MMP24, PELI3, SERP2, PNCK, LYNX1, COX14, CAMKV, ALDOA, HPS6, KLHDC3, ANKRD54, FSTL4, SLC25A11, BLCAP, KCNB2, CHRM3, TMEM229B, SHD, ARPC5L, ATCAY, LRFN5, ST3GAL3, EDC4, OCIAD2, AZIN2, CYTH2, MAST3, TPBGL, KCNJ11, RUVBL2, RTP1, BSN, MRM3, ACOT7, EFNA3, RRP9, CX3CL1, PNMA3, TMEM63C, ELAPOR1, DBNDD1, CAMKK1, EPHA10, PRDX2, RAP1GAP, PPIP5K1, CPNE7, GABBR2, PRKCG, PRR19, DOC2A, GALNT16, FXYD6, GNG13, PRKCB, FUT1, SYT12, SATB1, MYOZ3, RANGAP1, NTMT1, MAP1A, PPL, PRPF19, ATP6V1F, DGKQ, SFXN3, ASB2, CELSR2, GAP43, P2RX5, SMIM10L2A, CFAP184, HTT, PTPN5, GNAZ, PRMT8, LARP1, KIRREL3, CCK, MCHR1, FGD1, AACS, DNM1, ADPRHL1, CORO2A, PNMA6A, PSMB2, PRSS3, CCDC157, FLOT1, RMND1, BEX1, KCNAB2, FASN, STIM1, FBXO16, ATP1A3, TCEAL6, CREG2, AMER3, SYT5, PVR, CYC1, CCDC136, IP6K1, C11orf68, BTBD9, CYP46A1, DACT3, SPOCK2, RHEBL1, HR, VWA7, CAMK1G, CACNA1C, TRNP1, HPCA, MATCAP1, BCL7A, SNRNP25, SVOP, BCAS3, MCM4, REEP2, DNAJC5, LRTM2, ARHGEF4, LGI3, GBF1, AP2A2, ATP6V0E2, TMEM38A, URGCP, TMEM198, APBB3, CPLX2, PKNOX2, HARS1, STMN2, CUX2, MEN1, ZFYVE27, TCEAL2, SIN3B, TACO1, BCAS4, RPUSD2, STOX2, NUDCD3, SV2A, RBBP5, ATP2B1, PHKG2, ARHGEF28, UBA1, SLC8A2, EEF1A2, EIF4E1B, HYOU1, DGCR2, SPAG7, NNAT, RPP25, MNMIP1, MOCS3, BICDL1, PRDM8, RNF26, NAGPA, CDKN2D, SLC6A17, PPP2R5B, VPS18, ATG9A, DAGLA, CHD3, GSK3A, NT5DC3, ACTL6B, RRP36, RAPGEFL1, SPINT2, RABL2B, TMEM74B, MYADML2, CAND2, VPS4A, TIMM22, CDIPT, FKBP1B, ARL4C, SLC9A5, MAN1C1, LRRC47, AP1M1, TCEAL5, DMRTC1B, PRKACA, SDHAF4, SLC30A3, HS6ST1, ATP6V0D1, FAM32A, LSM14B, LZTS1, CPNE9, NPM3, PTPRS, OAZ1, COL26A1, LASP1NB, MGAT3, SYNGAP1, IMP3, SMKR1, ABCF3, NEURL4, TUBB4B, ST8SIA5, ABHD16A, LPCAT4, TUBA8, RBP4, ABLIM2, FBXO10, MYADM, SLC35D4, ZDHHC22, EPHB2, ANKRD39, SYNGR3, C2CD2L, DEF8, CUEDC2, GRM2, SLC1A6, SPTAN1, C1QTNF4, JAKMIP1, ZNRD2, PFAS, LIMK1, BCL7B, KCNT1, MLF2, ZNF48, MAST1, SYNPO, GRIN2A, N4BP3, ZNF775, SCN3B, NOMO1, MAPT, ARF3, VIPR1, TESC, MPPED1, IGSF21, HABP4, GPRIN1, LRRC14, ACHE, PDZD4, TSTD1, PPP1R7, GFOD2, MAP3K9, CORO2B, DPCD, CABP1, FASTKD4, SRC, RASD2, DENND1A, CPT1C, CD99L2, ZMAT4, CHRNA7, RELL2, SCN2B, ADCK2, JPH4, TRPM2, ARK2C, SPATS2, SSU72, TUBG2, OPRL1, DUSP2, PTK2B, DDN, TMEM63B, CLIP3, DDX51, SERPINF1, PPP2R2D, TVP23A, UBL4A, CDC42EP3, CAMK1D, TBC1D25, ATXN7L3, ADGRA1, CACNB1, PKM, OGDHL, SMYD3, GLT1D1, PRSS16, PPP2R1A, PACSIN1, MIEF2, TUBA4A, ACTR1A, COPRS, TTLL12, RCOR2, DAGLB, TMEM121B, RAB3A, SLC4A8, LRRTM1, ZNRF1, SYP, DIRAS1, GALNT17, ASIC2, IRGQ, FKRP, ADCY1, RPS6KL1, FXR2, MPP2, NPTXR, CFL1, FAM163B, SYNDIG1, RRP12, SYN1, NDUFB11, EXTL3, L3MBTL2, FN3K, WNT10B, JPT1, B9D1, RIPOR1, GRM4, STX1A, CNNM2, EIF6, MRPL37, PDZD7, MTA3, SEZ6, MSRA, PANK4, CHST1, FBLN7, NANS, NCKIPSD, RNF157, NECAB3, GNG3, DEPDC5, KCNJ12, CHRD, NDN, NISCH, ATP8A2, PEF1, STOML2, NDEL1, WBP2, KHK, CCDC3, CCT7, RNF220, APOL2, AP2M1, SNPH, INKA2, UTP14A, PDCD2L, NCDN, PIP5K1C, UQCRC1, TMEM130, PRMT7, SHISA7, NRSN2, CACNA1I, LCMT1, PSMD7, POLR3A, AHNAK2, PORCN, ZNF554, CUTA, PPFIA4, MRPS2, SRRM4, AMPD2, GRIPAP1, ARL2, CMIP, B3GNT4, DUSP26, CHPF2, TMEM145, DGAT2, KCNAB3, ABHD12, TUBB3, TMEM151B, CELF3, CDK16, DLG2, CCDC184, FOSB, OLFM1, TRUB2, WIPF3, PTGES3L-AARSD1, SLC45A4, NEGR1, HMOX2, FMNL1, SEMA7A, THEM6, SLIT3, CIDEA, RNF8, POLR3K, STAR, SLC32A1, RTL8C, CADM3, CLTA, ANKS1B, MICAL2, PIH1D1, SPRN, SULT4A1, PCDHGC5, CASQ1, NUDC, TFR2, ARRB2, EID2B, DYNLRB1, CORO1A, C1orf115, GFOD1, CRYM, LZTS3, DNAJC18, ADCY5, CRACDL, PLEKHG5, ABCG4, ELP6, UBE2O, PNMA6F, LRRC4C, CAMK2N2, TACC2, CHCHD6, RTN4RL1, RND1, RNFT2, SLC66A2, VWC2, TRIM3, FOXRED1, NIPSNAP1, TRIM17, PPP1R3F, PSMG3, AVPI1, MAPK13, STAC2, FIBP, PIANP, PAK6, TRAP1, ENTREP2, USB1, LAMB3, ARMC9, VPS53, PRRC2B, RABL2A, RBFOX1, STPG1, RPH3A, GFRA2, CRTAC1, MAEA, RETREG2, PGM2L1, RHOV, NGEF, SPTBN2, USP22, CCKBR, NCS1, CPNE5, KCNC3, ZNF407, CLEC2L, FBXO27, RUSC1, AMBRA1, ENO2, NRXN3, ACP2, ZNF622, PFDN1, KATNB1, FBXW9, CACNG3, INPP5J, TRAPPC3, RHOBTB2, SP9, MEA1, SMIM10L2B, SLC17A7, TUBB4A, PHYHIP, NECTIN1, HAS1, MNT, SNAP47, PSEN2, SREBF2, INO80B, SLC9A1, FAM241B, MED27, LYRM4, GPI, NICN1, SNRPN, FGF12, PI4KA, BMERB1, BASP1, MRPS17, TUBG1, SLC7A8, KCNQ4, MTUS2, ENSA, USP5, TTC9C, CCAR2, ROPN1L, PDXP, MRPS9, SUPT5H, GPR68, MYH10, SLC6A7, KIF1A, DOK4, USP11, CNNM1, CACNA1G, THOC3
Column: Table_1.xlsx-blue-MCI
Caption: module-to-eigentrait (eigenvector of clinical metric) correlations for each of the four clinical NP traits. **Supplementary Spreadsheet S1**  Click here for additional data file

Paper: PMC7099620 (part 2 of 3)
